Gene lists read by software from the paper's tables and supplementary files (Rummagene). Names were converted to human gene symbols, whatever the organism studied; row order is not kept.

Genes (9): BATF3, CIITA, HNF4G, LSM11, MYBL2, SENP7, SP140, USP18, ZBTB10
Column: 41467_2025_63856_MOESM3_ESM.xlsx-Supplementary_Table_2_2-prioritised_cis_gene

Genes (10): CD74, H2BC21, HEBP1, HERC5, IFI6, KIF20A, MUC13, PLEKHG3, SLC44A1, ZNF418
Column: 41467_2025_63856_MOESM3_ESM.xlsx-Supplementary_Table_2_2-lead_trans_gene

Genes (49): ADAR, ALG5, ATP13A1, CCR1, CIITA, CMPK2, DDX60, DDX60L, DHX58, DRAP1, EIF2AK2, EPSTI1, HELZ2, HERC5, HERC6, HLA-DMB, HM13, HSH2D, IFI16, IFI27, IFI35, IFI44, IFI44L, IFI6, IFIT1, IRF7, ISG15, ISG20, LITAF, MUC19, MX1, MYD88, NT5C3A, OAS1, OAS2, OAS3, OASL, PLSCR1, RIGI, RSAD2, SAMD9L, SECISBP2L, SLC18B1, STAT1, TNFSF10, TRIM25, UBE2L6, UNC93B1, XAF1
Column: 41467_2025_63856_MOESM4_ESM.xlsx-Supplementary_Table_3-gene_id; 41467_2025_63856_MOESM5_ESM.xlsx-Supplementary_Table_4-gene_id; 41467_2025_63856_MOESM5_ESM.xlsx-Supplementary_Table_4-gene_name

Genes (48): ADAR, ALG5, ATP13A1, CCR1, CIITA, CMPK2, DDX60, DDX60L, DHX58, DRAP1, EIF2AK2, EPSTI1, HELZ2, HERC5, HERC6, HLA-DMB, HM13, HSH2D, IFI16, IFI27, IFI35, IFI44, IFI44L, IFI6, IFIT1, IRF7, ISG15, ISG20, LITAF, MX1, MYD88, NT5C3A, OAS1, OAS2, OAS3, OASL, PLSCR1, RIGI, RSAD2, SAMD9L, SECISBP2L, SLC18B1, STAT1, TNFSF10, TRIM25, UBE2L6, UNC93B1, XAF1
Column: 41467_2025_63856_MOESM6_ESM.xlsx-Supplementary_Table_5-phenotype

Genes (43): ADAR, ALG5, ATP13A1, CIITA, DDX60, DDX60L, DHX58, DRAP1, EIF2AK2, EPSTI1, HELZ2, HERC5, HERC6, HLA-DMB, HM13, HSH2D, IFI16, IFI35, IFI44, IFI44L, IFI6, IRF7, ISG15, ISG20, LITAF, MX1, MYD88, NT5C3A, OAS1, OAS2, OAS3, PLSCR1, RIGI, RSAD2, SAMD9L, SECISBP2L, SLC18B1, STAT1, TNFSF10, TRIM25, UBE2L6, UNC93B1, XAF1
Column: 41467_2025_63856_MOESM7_ESM.xlsx-Table_S6_replication_in_OneK1K-phenotype_id; 41467_2025_63856_MOESM7_ESM.xlsx-Table_S6_replication_in_OneK1K-gene_name

Genes (12): EIF2S3B, EIF5AL1, LOC102724594, MAP1LC3B2, MAPK8IP1, METTL2A, POU5F1B, RABL2A, STEAP1B, TYW1, UQCRHL, ZNG1A
Column: 41467_2025_63856_MOESM8_ESM.xlsx-Table_S7_Suspected_cross-mappab-trans_gene

Genes (58): ABCE1, ADAR, BST2, EGR1, EIF2AK2, GBP2, IFI27, IFI35, IFI6, IFIT1, IFIT2, IFIT3, IFIT5, IFITM1, IFITM2, IFITM3, IFNAR1, IFNAR2, IFNB1, IP6K2, IRF1, IRF2, IRF3, IRF4, IRF5, IRF6, IRF7, IRF8, IRF9, ISG15, ISG20, JAK1, KPNA1, KPNB1, MX1, MX2, OAS1, OAS2, OAS3, OASL, PSMB8, PTPN1, PTPN11, PTPN6, RNASEL, RPS27A, RSAD2, SAMHD1, SOCS1, SOCS3, STAT1, STAT2, TYK2, UBA52, UBB, UBC, USP18, XAF1
Column: 41467_2025_63856_MOESM11_ESM.xlsx-Fig_3-gene_name

Paper: PMC12491431
